Source: Rummagene, which extracts columns of genes from supplementary tables. Genes are given as human symbols even where the study used another organism, and not in the table's order.

Genes (682): AASDHPPT, ABCB9, ABCC8, ABCD1, ABCE1, ABCG1, ABHD10, ABI3BP, ABLIM1, ABTB3, ACADM, ACP3, ACSL1, ADCY1, ADCYAP1, ADNP, AGL, AGRN, AHDC1, AHNAK2, AKAP11, AKAP12, AKR7A3, ALDH4A1, AMD1, AMPH, ANGPTL2, ANKRA2, ANKRD46, ANXA7, AP2B1, APBB2, APCDD1L, API5, APLP2, APOBEC3H, APP, ARAP2, ARG2, ARID4B, ARID5B, ARMCX2, ASAH1, ASB9, ASCL2, ATF3, ATP5MC3, ATP6V0E1, ATP6V1H, ATRX, ATXN2L, AURKAIP1, BCL2L1, BCLAF1, BLCAP, BLTP1, BMP5, BRWD1, BST2, BTAF1, BTG2, BUB3, C14orf132, C19orf12, C2CD4B, C6orf141, CA12, CAAP1, CACNA1G, CADM1, CAMK2B, CAND1, CANX, CAPN13, CAPRIN1, CBX1, CBX5, CCDC191, CCDC3, CCDC71, CCDC80, CCDC91, CCL15, CCNI, CCSER2, CCT4, CCT7, CD151, CD200, CD34, CD3D, CD44, CD46, CD74, CD82, CD9, CDKN2B, CELF1, CEP15, CERT1, CES2, CFAP20, CH25H, CHGA, CHL1, CHMP2B, CHODL, CHPT1, CHST7, CIRBP, CLDND2, CLEC2D, CLGN, CLIC4, CLINT1, CLOCK, CNBP, CNTNAP3B, COG2, COL1A1, COMMD8, COPS5, COX5B, CPE, CPEB1, CREB1, CREB3L2, CREB5, CRK, CRLF3, CRY1, CSF1, CTBP2, CTHRC1, CTPS1, CTSB, CTSC, CTSZ, CUL3, CXCL14, CXCL8, CYLD, CYP26A1, CYP2U1, DBT, DDC, DDR2, DDX1, DDX17, DDX21, DDX3X, DDX46, DEK, DENND1B, DHRS2, DHRS7, DIAPH2, DICER1, DIP2C, DIXDC1, DKK3, DLD, DMTN, DNAJB14, DNALI1, DNM1L, DOCK10, DPM1, DTX1, DUSP26, DYNC1I1, DYNLT3, DYRK1A, DYRK2, ECPAS, EDN3, EDNRA, EGR1, EGR2, EIF1AX, EIF2AK2, EIF2B1, EIF3A, EIF3E, EIF4G2, EIF5, EIF5A, ELMO1, ENPP2, ENTPD3, EPS15, ERAP2, ERO1B, ETNK1, EVI5, EXOC1, F2R, FAM107A, FAM171A1, FAM222B, FANCE, FBLN2, FBXO11, FECH, FEZ2, FFAR1, FFAR4, FGFR1, FILIP1L, FKBP14, FNBP1L, FOS, FOSB, FUBP1, FUT6, FXR1, FXYD2, FYN, FZD5, G3BP1, G3BP2, G6PC2, GAD2, GALK2, GALNT1, GALNT14, GATAD2B, GBE1, GGA1, GJD3, GLO1, GLS, GNAS, GNG2, GOLGA4, GOLGA6B, GPR4, GPRASP1, GRSF1, GSDMA, GSTM5, GTPBP8, H2AZ2, HADH, HADHA, HADHB, HBEGF, HCFC1R1, HHATL, HIPK1, HNRNPH3, HNRNPK, HOPX, HPGD, HS6ST2, HSP90AA1, HSPA9, HSPB6, HSPD1, HTRA1, IAPP, IARS2, ID1, ID3, IER2, IER3, IGF2, IGFBP3, IL17RB, IL1R2, IL6ST, INA, IPO5, IPO7, IRS1, ISG20L2, ISLR2, ITGAM, ITGB5, ITM2B, JPH2, JUN, JUNB, KCNA5, KCNB2, KCNIP2, KCNMA1, KDM4B, KDM6B, KHDRBS3, KIF1B, KIF5C, KIFBP, KLHL18, KPNA2, KPNA3, KTN1, LAMP2, LARP4, LEMD3, LEP, LEPR, LILRA2, LIMCH1, LIMK2, LIPT1, LOC728392, LRBA, LRRFIP1, LSM14A, LTBP3, LTN1, MAF, MAGI1, MAMDC2, MAN1A1, MAN1A2, MANEA, MAOA, MAP1B, MAP2K1, MAP4K3, MAP4K5, MAP6D1, MAPK6, MAPK8IP3, MAPK9, MAPT, MARK1, MBD4, MBNL2, MCL1, MCOLN3, ME1, MEF2A, MEF2C, METTL21A, MIS12, MKNK2, MLLT11, MOAP1, MOSPD2, MRPL35, MRPS30, MSRB3, MTDH, MTHFD2, MTO1, MTRR, MXRA7, MYL9, MYO1C, NAALAD2, NAMPT, NAP1L3, NAP1L5, NBL1, NBN, NCKAP1, NCOA2, NCOA4, NDNF, NDRG2, NDUFA5, NDUFA8, NECTIN3, NEDD4L, NEFM, NEK1, NEK3, NEK7, NEUROD1, NFIL3, NFIX, NFKBIZ, NFX1, NHLH2, NMNAT2, NNT, NOL4, NOS3, NPEPPS, NPM1, NPR3, NR0B1, NR1D2, NR2F2, NRGN, NSG1, NUFIP1, OAF, OAT, ODC1, OGA, OGFOD1, OGT, OLFM1, OPTN, ORC5, OSTM1, OTULINL, PAAF1, PACS1, PAFAH1B1, PAK2, PAM, PAMR1, PARVB, PAX8, PCK1, PCMT1, PCOLCE2, PCSK1, PCYOX1, PDE2A, PDLIM5, PEG3, PFN2, PGK1, PHACTR3, PI15, PICALM, PIR, PKD2, PKIA, PKP4, PLA1A, PLCB4, PLEKHB2, PLPP1, PLVAP, PMEPA1, PMS2, PNISR, PNMA2, PNRC2, POLR2C, PPID, PPM1B, PPM1K, PPP1R1A, PPP1R2, PPP2CB, PPP2R1B, PPP2R3A, PPP2R5C, PRC1, PRDX3, PREPL, PRKAG1, PRKAR1A, PRUNE2, PSMA3, PSMD1, PSMD12, PSMD7, PSMD8, PSME3, PSME4, PTGES, PTMS, PTPN11, PTPN12, PTPRN2, PTTG1, QPCT, RAB1A, RAB27A, RAB2A, RAD21, RAD23B, RADX, RAP1B, RAPGEF2, RASGRF1, RBL2, RBM25, RBMS1, RBP4, RCAN2, RDX, RECQL, RERG, RFC3, RFX1, RGS16, RGS4, RHOQ, RIOK2, RNASEL, RNF6, ROCK1, RORB, RPIA, RPL10A, RPL12, RPL14, RPL22, RPL35A, RPS14, RPS15A, RPS4X, RPS6KA3, RRAGD, RRP12, RRP15, RTN1, RTN3, RUFY3, S100A13, S100A8, SAC3D1, SAFB, SAMD3, SAMM50, SAP18, SARAF, SCARB1, SCG3, SCGB2A1, SCGN, SCIN, SCN2A, SCP2, SCTR, SDC2, SDHC, SEC24B, SEH1L, SEMA5A, SERBP1, SERINC1, SERPINA5, SESN3, SF3A2, SFRP2, SH2B2, SH3GL2, SH3GLB1, SIRAL2, SKIC3, SLC17A6, SLC22A17, SLC26A11, SLC2A2, SLC35D1, SLC35E1, SLC39A6, SLC39A8, SLTM, SMAP1, SMARCA2, SMARCB1, SNAP25, SNAP91, SNF8, SNRPD3, SORL1, SPACA9, SPAG16, SPI1, SPP1, SRSF1, SRSF10, SRSF7, SSBP3, SSTR2, ST13, ST18, STMN2, STRN3, STXBP1, SUCLA2, SUCLG2, SUMO1, SYP, SYPL1, SYT17, TAF1, TAF15, TAGLN3, TAOK1, TARDBP, TASP1, TBC1D24, TCEA1, TCIRG1, TDP1, TERF1, TEX2, TFRC, TGFA, TGM2, THAP12, TIMP2, TINAGL1, TIPE1, TM2D1, TMED10, TMED5, TMEM106B, TMEM126B, TMEM131L, TMEM135, TMEM37, TMEM47, TNC, TNFRSF10A, TNPO1, TNRC6A, TOMM20, TOMM70, TOR1AIP1, TP53TG3, TPM3, TPR, TRAPPC9, TRIM13, TRIM2, TRIM23, TRIP10, TRIP4, TRO, TSC22D3, TSPAN7, TSR1, TTC19, TUBB1, TULP4, TUSC3, TWF1, TXNDC15, TXNL4A, UBA2, UBA3, UBAP2L, UBE2E3, UBE2G1, UBE2J1, UBE3C, UBE4A, UBR5, UBR7, UBXN4, UCHL1, UFL1, UGP2, UNC5D, UPF3A, USF1, VBP1, VLDLR, VPS26A, VPS54, VSTM4, WASF3, WASHC5, WNK1, WWP1, YME1L1, YY1, ZBED5, ZBTB16, ZBTB20, ZC3H7B, ZFAND6, ZFP36, ZFP36L2, ZFPM1, ZHX2, ZKSCAN1, ZMYND11, ZNF146, ZNF160, ZNF385A, ZNF503, ZNF540, ZNF565, ZNF577, ZNF585A, ZNF763, ZNF827
Column: 10142_2022_881_MOESM6_ESM.xlsx-Sheet3-Unnamed_1
Caption: Supplementary file6 (XLSX 962 KB)

Genes (268): ABCB9, ABCE1, ABTB1, ACSL6, ADD1, ALAS2, ALOX5, ALYREF, AMT, ANKRD55, API5, APLP2, ARID4B, ATF5, ATM, ATP6V0A2, ATP6V0E1, AURKAIP1, AURKB, BLVRA, BNIP3, BRI3, BUB3, C10orf53, CAAP1, CACUL1, CAND1, CAPN2, CAPRIN1, CCDC150, CCDC18, CCDC71L, CCDC91, CCNI, CD58, CDC7, CEP44, CEP97, CFAP97, CHI3L1, CHML, CIMIP2A, CKAP2, CLEC2D, CMKLR1, COG2, COG6, COX5B, CPOX, CREBZF, CRLS1, CRY1, CTPS1, DDHD1, DDX46, DENND1B, DENND4A, DENR, DGKH, DIPK1A, DIS3, DMAC1, DMBT1, DOP1A, DYNC1H1, DYRK2, EEF1D, EFEMP2, EFNB1, EHBP1L1, EIF1AX, ELP2, EMID1, ENO1, ERAP1, ERC1, ERRFI1, FAABTP, FANCE, FECH, FGFR1OP2, FIGNL1, FKBP14, FOXO3, FUBP1, G2E3, GADD45B, GART, GFM1, GJA10, GLS, GOLT1B, GPR171, GPR68, GSTM5, GTF3C4, H3-3A, HBB, HBD, HCN4, HECA, HNF1A, HSF4, ICE2, IGFBP3, IGIP, INTS13, INTS7, IPO5, IPO7, IRS1, KDM4B, KIF13A, KIFBP, KLK3, LARP4, LILRA2, LINS1, LPCAT3, LRIG2, LRRC58, LRRFIP1, MAF, MAGI1, MANEA, MAP6D1, MBNL2, MBTPS2, MCL1, MCM3AP, METTL9, MIS12, MLLT3, MPHOSPH9, MRPL35, MRPS15, MRPS30, MTERF4, MTO1, MTRR, MYLIP, N4BP2, NAPEPLD, NBEAL2, NCBP1, NDC1, NEK1, NEUROG3, NFKBIA, NFYB, NHLRC2, NNT, NOTCH2, NSMCE4A, NTRK2, NUDT4, OAF, OR10D3, OR10J1, ORC5, PABIR1, PACRGL, PALS1, PCGF5, PDX1, PERP, PEX10, PGK1, PIAS3, PIGK, PKNOX1, PPM1K, PREPL, PSMA5, QRSL1, RAB2A, RAB32, RAB7A, RACGAP1, RAD1, RAD9A, RBP2, RHOU, RIOK2, RNF175, RNF183, RNF213, RPIA, RPS11, RRN3, RRP15, RUFY2, S100A8, SAFB, SATB1, SEH1L, SESN2, SESN3, SGPP1, SLC12A9, SLC16A1, SLC1A7, SLC26A11, SLC35D1, SLC39A8, SLF1, SLFN5, SMAD5, SMC2, SPI1, SRI, SRSF1, SRSF10, SRSF7, SSPN, STRADA, SULT1E1, SYT15, TARDBP, TASP1, TEF, TFG, TGM2, THEMIS, TM2D1, TMCO4, TMEM106B, TMEM135, TMEM68, TNIK, TNRC6A, TOP6BL, TPM2, TPM3, TRAFD1, TRIM3, TRIM69, TRMT13, TRO, TRUB1, TSC22D3, TSSK2, TXLNG, TYMP, UGDH, UTP25, WDR36, WDR89, XPNPEP2, YAE1, ZBTB21, ZBTB26, ZC3H14, ZDHHC20, ZDHHC21, ZFP1, ZFP3, ZMYM1, ZNF302, ZNF385C, ZNF420, ZNF518A, ZNF557, ZNF614, ZNF770, ZNF827, ZRANB2, ZWILCH
Column: 10142_2022_881_MOESM4_ESM.xlsx-Sheet1-Gene_Symbol
Caption: Resource 3. Details of DEGs identified by each dataset are presented in Online Resource **4**  Supplementary file4 (XLSX 744 KB)

Genes (35): AKAP7, AKT3, ANGPTL2, APOL4, BCL2L1, CD34, CHPT1, DCANP1, DYRK3, EPB41, FBXL12, FECH, GAS2L1, GBP6, GRIN2B, HYAL2, IFNA7, INSR, IRS1, KRT1, LGR6, LIMK2, MSRB3, OR8B12, POFUT4, POPDC3, RPS6KA2, SERPINA1, SLAMF8, SLC22A23, SPECC1, STMN2, SYNPO, UBR7, WDR45
Column: 10142_2022_881_MOESM4_ESM.xlsx-Sheet2-Symbol
Caption: Resource 3. Details of DEGs identified by each dataset are presented in Online Resource **4**  Supplementary file4 (XLSX 744 KB)

Genes (11): C5orf24, CTNNA1, DDX42, DDX6, DNAJC3, GGA1, RAPGEF6, SLC39A6, TPR, TXNL4A, ZNF655
Column: 10142_2022_881_MOESM4_ESM.xlsx-Sheet5-Gene_Symbol
Caption: Resource 3. Details of DEGs identified by each dataset are presented in Online Resource **4**  Supplementary file4 (XLSX 744 KB)

Genes (1300): A1CF, ABCA2, ABCB8, ABCC3, ABCD1, ABHD1, ABHD12, ABHD17B, ABHD5, ABI3BP, ABTB3, ACADVL, ACBD7, ACER2, ACOT9, ACTN4, ACTRT1, ADAMDEC1, ADAMTS1, ADAMTSL2, ADAT3, ADCK2, ADCY1, ADD3, ADGRE2, ADGRG1, ADGRG2, ADIRF, ADISSP, AFAP1, AFTPH, AGAP3, AGFG1, AGL, AGO3, AGRN, AHDC1, AHNAK2, AKAP12, AKIRIN1, AKT2, ALDH1B1, ALDH1L2, ALDH4A1, ALG8, ALOX5AP, ALPP, AMD1, AMFR, AMPH, ANAPC4, ANKRA2, ANKRD10, ANKRD36B, ANO5, ANO8, AP1S1, AP2A1, AP2B1, APBB1IP, APBB2, APEX2, APLP1, APLP2, APOBEC3A, APOBEC3H, APOL6, APOLD1, APP, ARAF, ARAP2, ARHGAP23, ARHGAP30, ARHGAP35, ARHGAP9, ARHGDIA, ARHGEF25, ARID4B, ARL2, ARL6IP4, ARRDC2, ARRDC4, ARSD, ART4, ASCC2, ASMTL, ATAT1, ATF3, ATG14, ATN1, ATP1B3, ATP2A1, ATP5MC3, ATP5ME, ATP8B2, ATXN2L, AURKAIP1, AVEN, B2M, B3GAT1, B4GALT5, BACE2, BCAR1, BCKDHA, BCL10, BCL2L1, BCL3, BCL9L, BCORL1, BDP1, BEX4, BICRA, BIRC6, BLOC1S2, BNC1, BPHL, BRSK1, BRWD1, BTAF1, BTG2, BTN2A2, BZW1, C17orf58, C19orf12, C19orf25, C19orf44, C19orf47, C1QTNF1, C1R, C1S, C1orf21, C1orf54, C1orf56, C21orf58, C2CD4B, C2CD5, C3, C4B, C5, C5AR1, C6, C6orf141, CA3, CACNA1G, CADM1, CALD1, CALML4, CALR, CAMK2B, CAMK2N1, CAMTA2, CAPN10, CASP10, CASP8, CATSPER2, CBFA2T3, CBLL1, CBLN4, CBX4, CBX5, CCDC102B, CCDC106, CCDC137, CCDC191, CCDC25, CCDC28B, CCDC69, CCDC71, CCDC74A, CCDC80, CCDC86, CCL16, CCL3L1, CCL5, CCN1, CCN2, CCNC, CCNK, CCR1, CCS, CCT6A, CCT7, CCZ1B, CD151, CD1D, CD22, CD244, CD247, CD248, CD320, CD36, CD37, CD3D, CD68, CD74, CD82, CDADC1, CDC20, CDC42EP5, CDK18, CDK5RAP2, CDKN1A, CDKN2C, CEACAM1, CEACAM6, CEBPD, CEL, CELF1, CELF4, CENPF, CEP41, CERT1, CES2, CFAP58, CFAP70, CFH, CGA, CH25H, CHN2, CHODL, CHRDL1, CHRNA6, CHTF8, CHURC1, CIDEA, CIDEB, CIRBP, CITED4, CLDND2, CLEC2D, CLEC9A, CLIC4, CLOCK, CLPP, CMIP, CNGA1, CNOT3, CNOT4, CNPY3, CNTFR, CNTNAP2, CNTNAP3B, COG2, COL16A1, COL5A3, COL6A1, COL8A2, COMMD8, CORO2A, CPNE7, CPSF1, CPT1A, CPZ, CREB5, CREBBP, CRIP2, CRK, CRLF3, CRTAC1, CRTC1, CRYGS, CSAD, CSF1, CSN1S1, CSNK1D, CSNK1G1, CSRNP1, CSRNP3, CTBP1, CTBP2, CTC1, CTDP1, CTDSP1, CTNNB1, CTSZ, CTTN, CUX1, CXCL14, CXCL8, CXCR4, CYB5R2, CYP2E1, CYP2R1, CYP4B1, CYSLTR1, CYTL1, CZIB, DAB2, DAGLA, DBP, DDB1, DDX17, DDX19B, DDX21, DDX43, DDX47, DEFB1, DENND1B, DES, DGCR6, DGKG, DGKQ, DHRS12, DHRS2, DIP2C, DIXDC1, DLGAP4, DMTN, DMWD, DNAI7, DNAJB14, DNAJC17, DNAJC24, DNASE1L1, DNLZ, DOK2, DOK5, DPAGT1, DPP7, DPY19L2, DSTN, DUSP1, DUSP6, DUX5, DVL1, DYNLRB2, DYNLT3, DYRK1A, DYRK1B, DYRK2, DYRK4, EAF1, EBF2, ECE1, ECI1, ECRG4, EFEMP1, EFHB, EFHD1, EFNA4, EGR1, EGR2, EIF2AK4, EIF3A, EIF4G2, EIF5A2, ELK3, ELMO1, ELN, ELOVL6, ENKD1, ENO3, ENTPD3, EOMES, EP300, EPB42, EPHX1, EPN1, EPOR, ERAP2, ERGIC1, ERICH3, ETFB, ETNK1, EVI5, EXOC3L4, EXOC4, EXOSC10, EYA2, EZH1, EZR, F13A1, F2R, F8, FAAP20, FAM110A, FAM110D, FAM124A, FAM13A, FAM151A, FAM171A1, FAM199X, FAM20C, FAM222B, FAM50B, FAM86B1, FANCE, FANCG, FAR2, FASTK, FAT2, FBLN2, FBN2, FBRS, FBXL7, FBXO11, FBXO46, FCGR1A, FCGR2B, FCN3, FECH, FFAR2, FGFR1, FGL2, FGR, FHL2, FILIP1L, FIRRM, FKBP14, FKBP1A, FKBP8, FMNL1, FOS, FOSB, FOXD2, FOXF1, FOXRED2, FPR1, FPR2, FRAT2, FRMD3, FST, FSTL3, FYN, FZD5, FZD8, G0S2, G3BP1, GALK2, GAR1, GAS6, GATAD2B, GATC, GDI1, GEM, GFRA1, GGA1, GGA2, GGCX, GH2, GIPC1, GJD3, GLMN, GLYR1, GNA12, GNG12, GNG5, GNRH1, GOLGA6B, GOLPH3L, GP9, GPC1, GPIHBP1, GPR183, GPR4, GPSM3, GRB2, GRINA, GRK4, GRPR, GSDMA, GSDMB, GSN, GSTA1, GSTM1, GSTM5, GSTT2, GSTZ1, GTPBP8, GUCA1C, GZMA, GZMB, GZMH, H1-0, H2AC6, H2BC21, H4C3, HADHA, HAPLN3, HAS2, HBEGF, HBM, HCFC1R1, HDAC10, HDC, HEATR1, HEATR3, HEATR5B, HEMK2, HEXIM2, HFE, HIGD2A, HINT2, HIPK2, HIPK3, HIRIP3, HJURP, HLA-A, HM13, HMMR, HNRNPH1, HNRNPL, HNRNPM, HOOK1, HOXA4, HPGD, HROB, HS3ST1, HSCB, HSF1, HSPA1A, HSPA1B, HSPB6, HSPD1, HSPG2, HTR4, HYI, IBSP, ICA1, ICA1L, IDUA, IER2, IER3, IER5, IER5L, IFI27L1, IFNA14, IGDCC4, IGF2, IGFBP2, IGFL2, IL18RAP, IL1B, IL1R2, IL1RN, IL27RA, IL6, IL6R, ING4, INPP5A, IPO7, IRX3, ISLR, ITGA1, ITGAM, ITGAX, ITIH5, ITM2B, JOSD2, JPH2, JUN, JUNB, JUND, JUP, KCMF1, KCNAB1, KCNIP2, KCNJ15, KCNK12, KCNK3, KCTD13, KDM3B, KDM6B, KHDRBS3, KIAA0319L, KIF1B, KIF21B, KIF25, KLC4, KLF10, KLF2, KLF4, KLHL28, KLHL29, KLHL4, KLK15, KPNA2, KRTAP10-10, KRTAP12-4, KSR1, L2HGDH, L3HYPDH, LARP4, LARP6, LAT2, LBR, LCMT2, LCN2, LCOR, LDAH, LDOC1, LENG8, LEO1, LEP, LEPR, LGALS9, LGI4, LILRA5, LILRB1, LILRB3, LIMK2, LIMS2, LIPN, LITAF, LMO3, LMTK3, LRP5, LSG1, LSP1, LSR, LTBR, LYZ, LZTS1, MAFF, MANEA, MAP2K1, MAP2K3, MAP3K4, MAP4, MAP6D1, MAPK11, MAPK14, MAPK7, MAPK8IP3, MAPK9, MATN3, MATR3, MAX, MAZ, MCEMP1, MCL1, MCMDC2, MCOLN3, MDM2, MED14, MED25, MED27, MEF2C, MESP1, METRN, METRNL, METTL6, MGRN1, MIA2, MIDEAS, MIDN, MIER2, MIGA1, MKX, MLKL, MLLT11, MMP9, MND1, MNDA, MNT, MOAP1, MOSPD2, MRGPRF, MRPL11, MRPL2, MRPL37, MRPL43, MRPS18A, MSC, MSMO1, MSR1, MTHFD2, MTMR14, MVB12B, MXD1, MYADM, MYC, MYH6, MYL5, MYL6B, MYL9, MYLK, MYO18A, MYO1C, NAALAD2, NAALADL1, NAMPT, NAP1L3, NAP1L5, NBEAL1, NBPF10, NBPF14, NBR1, NCF1, NCKAP1, NCOA3, NCOR2, NDRG2, NDST2, NDUFA8, NDUFAF7, NDUFS7, NECTIN2, NEDD4, NEK11, NENF, NEXN, NFATC2IP, NFE2, NFIL3, NFIX, NFKBIZ, NFX1, NHERF1, NHERF2, NIBAN2, NID1, NIT2, NKD2, NKG7, NLRP12, NMNAT2, NMNAT3, NNAT, NOL10, NOL3, NOMO1, NOMO3, NOS3, NPDC1, NPEPPS, NPPA, NPR3, NPTX2, NR1D2, NR2F2, NRGN, NRP2, NSD1, NSMCE2, NSMF, NT5C, NT5C3A, NTN1, NTN4, NTRK1, NUAK2, NUFIP1, NUP98, NVL, NXF2, NXPE3, NXPH1, OAT, OGA, OGFOD1, OGT, OLFM1, OLFM4, ONECUT2, OPHN1, OR10G7, OR11G2, OR1D2, ORMDL1, OSBPL7, OSCP1, OSMR, OTC, OXCT1, P2RY12, P3H4, P4HTM, PAAF1, PACS1, PAFAH1B3, PAK2, PAMR1, PAPPA, PARG, PARVB, PAX8, PAXBP1, PCBP3, PCBP4, PCDHB3, PCK1, PCK2, PDE2A, PDE3B, PDLIM7, PDPR, PER3, PEX16, PEX26, PFN2, PGAM2, PHACTR3, PHKA1, PHKG1, PHLDA1, PHLPP1, PI15, PIGN, PIK3CG, PILRB, PIM1, PIM3, PIP4K2A, PIP4K2B, PIR, PJVK, PKD1L1, PKD1L2, PKHD1, PKLR, PKM, PKN3, PLAC8, PLAUR, PLEC, PLK4, PLPP1, PLPPR2, PLSCR1, PLTP, PLVAP, PMP22, PMS2, PNKD, PNMA2, PNPLA2, PNRC2, POLN, POLQ, POLR2A, POMC, POMT1, POMZP3, PON3, PPDPF, PPFIA1, PPFIBP2, PPIL1, PPIL3, PPOX, PPP2CB, PPP2R1B, PPP2R3A, PPP2R5A, PPP2R5D, PPP6R3, PRAM1, PRG2, PRICKLE3, PRKAG2, PRKAR2A, PRKCG, PRKDC, PRMT2, PRMT2IP, PRODH, PROK2, PROM1, PRPF38B, PRPF6, PSMD8, PSME3, PSME4, PTGR3, PTMA, PTMS, PTPN12, PTPRE, PTPRT, PTTG1, PYGO2, QKI, QPCT, QTMAN, R3HCC1, R3HDM4, RAB11B, RAB11FIP1, RAB12, RAB27A, RAB27B, RAB5C, RABGGTA, RAC2, RADX, RALGAPA2, RANBP3, RAPGEF1, RAPGEF3, RARA, RASA4, RASD2, RASGRP2, RASIP1, RASL11B, RASSF2, RAVER1, RAVER2, RBIS, RBM15B, RBM25, RBM39, RBMS1, RBPJ, RBPMS, RCE1, RCVRN, RDH13, REEP3, RERG, RETREG1, REXO4, RFX1, RFX3, RGS16, RGS17, RGS19, RGS2, RGS22, RHOB, RIT1, RNASE2, RNF135, RNF150, RNF180, RNF187, RNF19B, RNF213, RNF214, RNF24, RNPC3, RNPEPL1, ROCK1, RORB, RP2, RPGR, RPL10A, RPL12, RPL14, RPL21, RPL26, RPL31, RPL35A, RPL39L, RPL4, RPRM, RPS14, RPS15A, RPS29, RPS4X, RPS6KA3, RPS6KB2, RRBP1, RRP12, RRS1, RSRC1, RTL6, RTL8C, RTN2, RTTN, RUFY3, RXRB, RYR1, S100A12, S100A13, S100A8, S100A9, S100P, SAC3D1, SAFB, SAMD1, SAMD3, SAMM50, SAPCD1, SBNO2, SCAF1, SCAND3, SCARB1, SCN1B, SCN2A, SCN4A, SCP2, SDC3, SDCBP, SDCBP2, SDE2, SEH1L, SELPLG, SEMA4D, SEMA4G, SEMA5A, SEMA6C, SERPINA5, SERPINB2, SERTAD3, SETD9, SF3A2, SFXN1, SGCA, SGCZ, SGF29, SH2B2, SH2D3C, SH2D5, SH3BP1, SHANK3, SHC1, SHCBP1, SHISA3, SHKBP1, SHLD2, SIGLEC1, SIGLEC11, SIRAL2, SLA, SLC11A1, SLC16A3, SLC19A1, SLC25A14, SLC25A20, SLC25A24, SLC25A45, SLC26A11, SLC2A3, SLC30A7, SLC35E1, SLC35F2, SLC36A3, SLC39A11, SLC39A9, SLC46A1, SLC49A3, SLC4A1AP, SLC52A3, SLC6A12, SLC9A4, SLC9B1, SLCO4A1, SLTM, SLU7, SMARCB1, SMN1, SMOC1, SMTN, SNAP23, SNCA, SNCG, SNF8, SNRNP70, SNRPD2, SNX12, SOD3, SORL1, SOX17, SOX18, SP100, SP2, SPACA9, SPAG16, SPATA22, SPATA31A7, SPATA7, SPCS3, SPG7, SPI1, SPINK5, SPP1, SPRYD3, SPSB3, SRM, SSBP3, ST3GAL6, ST6GALNAC3, STBD1, STC1, STIL, STK17B, STK36, STK40, STN1, STOM, STRN4, STX11, STX18, STX5, STXBP2, SUCLG2, SULT1A4, SURF6, SYN2, SYP, SYT17, SYVN1, TADA1, TADA2A, TAF1, TAF15, TAF6, TAFA3, TAGLN, TAMALIN, TAMM41, TAPBP, TAPBPL, TBATA, TBC1D23, TBC1D24, TBC1D28, TBKBP1, TCEA1, TCF19, TCF21, TCF3, TCF7L2, TCIRG1, TCP1, TCTN3, TDP1, TEAD4, TEKT3, TEKTL1, TGFA, TGM2, THRA, THRSP, TIFAB, TIMP2, TINAGL1, TIPE1, TLNRD1, TM7SF2, TMCO5A, TMEM126B, TMEM131L, TMEM132C, TMEM156, TMEM256, TMEM259, TMEM37, TMEM54, TMUB2, TNC, TNFAIP6, TNFAIP8, TNFRSF10A, TNFRSF6B, TNFSF12-TNFSF13, TNFSF8, TNK2, TNNC2, TNRC6A, TOGARAM1, TOMM40L, TP53, TP53I11, TP53INP1, TP53TG3, TP63, TPM3, TPM4, TRADD, TRAPPC2L, TRAPPC5, TRAPPC6A, TRAPPC9, TRIM2, TRIM21, TRIM23, TRIM47, TRIP10, TRPC1, TSC22D1, TSC22D4, TSNAX, TSPAN13, TSPAN14, TSPAN4, TSPAN7, TSPO, TTC13, TTC28, TTLL5, TTN, TTYH3, TUBA1C, TUBA3D, TUBB1, TUBB2A, TUG1, TVP23B, TWF1, TWIST1, TXNDC15, TXNDC5, U2AF2, UACA, UBA3, UBAC2, UBALD1, UBAP2L, UBE2C, UBE2G1, UBE2H, UBE2J1, UBE2K, UBQLN1, UBR5, UBR7, UCP1, UGP2, UGT2B11, UGT2B17, UGT2B4, UGT2B7, UNC119, UNC93B1, UPK1A, UROS, USF1, USF2, USP11, USP19, USP24, USP4, USP53, VASN, VCAM1, VCF2, VEGFB, VHL, VIP, VNN2, VPS13A, VPS16, VPS41, VPS53, VPS54, VSTM4, VWA5A, WARS2, WAS, WASHC1, WBP2, WDR1, WDR4, WDR43, WDR74, WRNIP1, WTAP, WTIP, XYLB, YAF2, YME1L1, YPEL1, YWHAE, ZBED5, ZBTB16, ZC3H4, ZC3HAV1, ZCCHC4, ZCCHC7, ZCWPW1, ZDHHC13, ZEB1, ZFAND2A, ZFAND6, ZFHX2, ZFHX3, ZFP36, ZFP36L2, ZFP82, ZFPM1, ZHX2, ZNF121, ZNF124, ZNF223, ZNF251, ZNF266, ZNF280B, ZNF385A, ZNF397, ZNF423, ZNF444, ZNF511, ZNF540, ZNF565, ZNF577, ZNF579, ZNF580, ZNF585A, ZNF667, ZNF696, ZNF740, ZNF763, ZNF821, ZNF85, ZP3, ZSCAN26, ZYX
Column: 10142_2022_881_MOESM4_ESM.xlsx-Sheet7-Symbol
Caption: Resource 3. Details of DEGs identified by each dataset are presented in Online Resource **4**  Supplementary file4 (XLSX 744 KB)

Genes (795): ABCA9, ABCB9, ABCG1, ABHD10, ABHD6, ABLIM1, ABTB3, ACAP1, ACSL5, ACTA1, ACTG2, ADCY1, ADH4, AHCYL2, AHDC1, AKAP11, AKAP12, AKR1C3, AKR7A3, ALCAM, ALDH4A1, AMACR, AMY1A, ANKDD1A, ANKRA2, ANKRD20A1, ANKRD28, ANKRD30A, AOX1, AP2B1, APCDD1, APCDD1L, APH1A, API5, APOBEC3H, APP, ARHGAP20, ARHGAP24, ARHGAP8, ARHGDIG, ARHGEF6, ARL14EP, ARL16, ASAP2, ATF3, ATF7IP2, ATG10, ATOH8, ATP6V1B1, ATXN2L, ATXN3, AXIN2, B3GLCT, BAGE, BARD1, BBLN, BBOF1, BBX, BCL7C, BCR, BHMT2, BLCAP, BLZF1, BMP6, BORCS7, BRWD1, BSG, BST2, BTG2, BTN3A1, BTN3A3, C17orf75, C19orf12, C19orf33, C1QTNF5, C1orf198, C2CD2, C2CD4B, C6orf141, C7orf25, C8A, CACHD1, CARD8, CARS1, CBX5, CCDC121, CCDC170, CCDC191, CCDC3, CCDC34, CCDC71, CCDC77, CCL15, CCL22, CCL3L3, CCNL1, CD34, CD74, CD9, CDCP1, CDIN1, CDKN2B, CDR2L, CDRT4, CELF1, CEP112, CEP19, CEP68, CERT1, CES2, CFAP20, CFAP298, CFAP300, CFAP74, CHCHD2, CHMP2B, CHMP4B, CHRNA5, CHST3, CHST7, CIAO1, CLDND2, CLEC4F, CLMP, CLN8, CLOCK, CLSTN2, CMKLR2, CNST, CNTNAP3B, COA8, COCH, COL1A1, COPG2, COX4I2, CPEB1, CPLX1, CPXM1, CRACR2B, CREB1, CREB3L2, CREB5, CRYZL1, CSAG1, CSF2RA, CTSC, CTSF, CTSZ, CUL3, CWF19L2, CXCL10, CXCL8, CXXC5, CYBRD1, CYGB, CYLD, CYP26A1, CYP26B1, CYP4V2, DACH1, DBT, DCSTAMP, DCUN1D1, DDIT4, DDR2, DDX17, DDX24, DDX60, DHDDS, DIP2C, DIXDC1, DMTN, DNALI1, DNM1L, DORIP1, DPT, DSC3, DTNBP1, DTX1, DUSP19, DUSP26, DYRK2, ECPAS, EDNRA, EFR3B, EGFL6, EGFLAM, EGR1, EGR2, EGR3, EHHADH, EID2B, EIF2AK2, EIF5A, ELF2, EML1, EML4, ENAH, ENPP2, EPDR1, ERAP2, ERP44, ESPNL, ESYT2, EWSR1, EXO5, EXOC1, F2R, FAAH, FAM153A, FAM171A1, FAM184A, FAM217B, FAM222B, FAM234A, FBLN2, FBP1, FBXW10B, FBXW4, FBXW7, FCAR, FCGR2A, FERRY3, FEZ1, FEZ2, FFAR1, FGFBP2, FLNB, FLRT2, FLT3LG, FMC1, FMO1, FMO2, FNBP1L, FOS, FOSB, FOXD4, FOXD4L1, FRAT1, FTO, FUT6, FUZ, FYN, G3BP2, GABARAPL1, GADD45A, GALK2, GALNT15, GALNT3, GALNT4, GAS2L2, GATAD2B, GATB, GBP4, GGPS1, GID4, GINM1, GJA4, GJD3, GK5, GNB4, GNB5, GNG11, GNG2, GOLGA6B, GOLGA8A, GOLIM4, GPATCH4, GPBAR1, GPLD1, GPR4, GRIPAP1, GSDMA, GSTM5, GTPBP8, GUCY1A1, H3C14, H4C14, HABP4, HCFC1R1, HERC6, HESX1, HEY1, HLA-C, HLA-DMB, HLA-DOA, HLA-DPB1, HLA-DQA1, HLA-DQB1, HLA-DRB4, HLA-E, HMGN5, HOOK2, HOXB7, HOXC4, HOXC9, HSD11B1, HTR2B, HTRA1, HTRA3, HYPK, ID1, ID3, IER2, IFIH1, IFNA8, IGF2, IGFBP6, IL15, IL17RD, INF2, ING3, INHBB, INKA2, INPP5B, IQCN, IRAK1BP1, ISG20L2, ISLR2, ISM1, ITGB5, ITSN1, JHY, JPH2, JUN, JUNB, KANK1, KCNA5, KCNB1, KCNB2, KCNIP2, KCTD20, KDM6B, KDSR, KHDRBS3, KIAA0040, KIAA0753, KIAA1671, KIF17, KIF3B, KIFBP, KLHDC9, KLHL18, KLHL5, KMT2A, KPNA3, KRIT1, KRTAP17-1, KRTAP5-2, LAMA2, LAMA4, LBX1, LDLR, LEMD3, LEP, LEPR, LHCGR, LHFPL2, LHX6, LIAS, LILRA3, LIMCH1, LIMS1, LIPE, LIPT1, LRATD2, LRBA, LRP1B, LRRC3, LRRCC1, LRRFIP1, LRRN2, LST1, LTBP3, MACROD1, MAF1, MAGEA10, MAGEB2, MAGT1, MAMDC2, MAN1A2, MAP3K7, MAP4K3, MAP4K5, MAPK8IP1, MAPRE3, MAPT, MARK1, MATK, MBD4, MBTD1, MCL1, MCM4, MCM6, MCOLN3, MCU, MDK, MEF2C, MEGF8, MEOX1, METTL21A, METTL2A, METTL5, MFHAS1, MFSD11, MICU1, MME, MMP12, MMRN1, MN1, MOSPD2, MPL, MPZL1, MSRB3, MTCP1, MTOR, MTRR, MYH1, MYL9, MYO1C, MYOC, N4BP2L2, NABP2, NAP1L1, NAPB, NAV1, NBL1, NCOA2, NDNF, NDRG2, NDRG3, NDST1, NECTIN3, NEDD4L, NEDD9, NEK3, NFAT5, NFIC, NFIX, NFKBIZ, NFX1, NKX3-2, NMNAT2, NMT2, NNT, NOSTRIN, NOX4, NPR3, NQO2, NR1D2, NR3C2, NR4A2, NR5A2, NRGN, NSL1, NSUN7, NT5DC1, NUP188, OAF, OAS1, ODF2, OGA, OGFOD1, OPCML, OPTN, OR4N2, OSBPL10, OSM, OSTM1, PAAF1, PABIR2, PACS1, PACS2, PAFAH2, PAIP2, PAM, PAQR3, PAX8, PBX3, PCDH17, PCDH7, PCDHA11, PCDHB16, PCED1B, PCGF2, PCNX3, PCYOX1, PDE12, PDE2A, PDE9A, PDGFB, PEA15, PECAM1, PELI3, PGA3, PGA5, PHACTR3, PHAX, PHLDB1, PI15, PI3, PIBF1, PIN4, PIR, PISD, PKD2, PKN1, PKP4, PLA2R1, PLAC9, PLCD3, PLEKHA1, PLEKHA7, PLEKHB2, PLEKHG6, PLOD2, PLPP2, PLVAP, PLXNB1, PLXNB3, PMEPA1, PMS2, PNO1, PNPT1, POFUT1, POLR2C, POLR3A, POPDC1, POSTN, PPARGC1B, PPFIBP1, PPID, PPIG, PPM1K, PPP1R14A, PPP2R5E, PRAMEF1, PRC1, PRELP, PRICKLE1, PRKAG1, PSMD1, PTER, PTGDS, PTGER2, PTGES, PTGFR, PTGS2, PTHLH, PTPN4, PTPRD, PTPRN2, PTPRU, PTTG1, RAB29, RABL6, RAD23B, RAPGEF4, RASSF6, RBBP8, RBFOX2, RBM12B, RBM20, RBP7, RC3H2, RCAN2, RDX, RECQL, RFFL, RGS3, RHOQ, RHOXF1, RLIG1, RNASEH1, RNASEL, RNF170, ROBO4, RORA, RPAP2, RPL14, RPS26, RRAGD, RTN3, RTP4, RUBCNL, RUNDC1, SAA1, SAMD4B, SAMD9L, SAP18, SCARB1, SCIN, SCRN1, SCUBE2, SDHC, SEMA3E, SERPINB1, SESTD1, SFRP2, SFRP4, SGK3, SH3BP4, SH3D19, SHB, SHROOM4, SIGLEC10, SIRAL2, SIVA1, SLC29A1, SLC29A3, SLC2A11, SLC35A3, SLC35B3, SLC35E1, SLC36A2, SLC40A1, SLC46A3, SLC50A1, SLC5A6, SLC67A2, SLC7A3, SLFN13, SLIT2, SMAD3, SMAD7, SMAP1, SMARCB1, SMARCC2, SMG7, SMIM14, SMYD4, SNAP25, SNRPD3, SNX14, SNX19, SOCS4, SP8, SPACA9, SPATA18, SPIN1, SPIRE1, SPN, SPRR2B, SPRY4, SPTBN1, SRC, SRFBP1, SRGAP1, SSBP3, SSTR2, ST3GAL1, ST7, STAT1, STC2, STS, STXBP6, SUGP2, SYDE1, SYNJ2BP, TACC2, TAF1, TAF15, TAGLN3, TAOK1, TATDN3, TBC1D24, TCEA2, TCEANC2, TCHP, TDP1, TDRD1, TERF1, TEX2, TFRC, THAP12, TIGD6, TIMM22, TIMP3, TINAGL1, TIPE1, TIPRL, TJP1, TLE5, TM4SF19, TMC7, TMEM131L, TMEM139, TMEM178A, TMEM222, TMEM268, TNFRSF10A, TNFSF15, TNPO1, TP53TG3, TPGS2, TPP2, TPPP3, TPSAB1, TRAPPC9, TRARG1, TRIB2, TRIM13, TRIM52, TRIP10, TRPC4AP, TSC22D3, TSHZ2, TSPAN12, TSR1, TTC14, TTC19, TTF1, TUBB1, TUBB3, TULP4, TUSC2, TUT1, TWIST2, TYW3, UBD, UBE2E3, UBE2Z, UBE3C, UGGT1, UNKL, UPF2, UPF3A, USF1, USP13, USP14, VLDLR, VPS13D, VSTM4, WASF3, WASHC5, WDFY1, WDR31, WDR73, WDR82, WNK1, WNT11, XAB2, XAF1, XPC, XRCC2, XYLT1, YEATS4, YY1, ZBTB16, ZBTB20, ZBTB21, ZBTB33, ZBTB43, ZC3H7B, ZFP36, ZFP91, ZKSCAN1, ZMAT3, ZMYND11, ZNF136, ZNF160, ZNF174, ZNF182, ZNF189, ZNF211, ZNF23, ZNF234, ZNF260, ZNF264, ZNF324, ZNF33A, ZNF385A, ZNF404, ZNF415, ZNF426, ZNF462, ZNF471, ZNF503, ZNF514, ZNF549, ZNF562, ZNF565, ZNF577, ZNF585A, ZNF589, ZNF627, ZNF641, ZNF654, ZNF75D, ZNF763, ZNF827, ZNF83, ZNF830, ZNF91, ZSCAN16
Column: 10142_2022_881_MOESM4_ESM.xlsx-Sheet8-Symbol
Caption: Resource 3. Details of DEGs identified by each dataset are presented in Online Resource **4**  Supplementary file4 (XLSX 744 KB)

Paper: PMC9255467 (part 3 of 4)
